Paper: PMC5903198
Source: Rummagene, which extracts columns of genes from supplementary tables. Genes are given as human symbols even where the study used another organism, and not in the table's order.

Column: 8076397.f1.docx-1-Gene
Caption: Supplementary Figure 1: Q-Q plot of overall discovery sample epigenome-wide analysis. Q-Q plots for the model assessing the association between metabolic syndrome and methylation site using the Illumina HumanMethylation450 BeadChip for the overall population. Both models included smoking status, antipsychotic type, CD4T, CD8T, granulocytes, monocytes, and natural killer cell counts as covariates. Plot (a) depicts the Q-Q plot before performing surrogate variable adjustment (lambda = 0.978) and (b) after performing surrogate variable adjustment (lambda = 1.0006). Supplementary Table 1: annotated top differentially methylated CpG sites (FDR < 0.1) associated with metabolic syndrome in the overall sample. Top differentially methylated sites (FDR < 0.1) associated with metabolic syndrome annotated with biological function and previous links to cardiometabolic phenotypes in the literature. It expands Table 1 from the main manuscript including a description of the known or proposed biological function of the associated gene and previous literature references investigating its role in cardiometabolic outcomes (references listed at end of the supplementary file). Supplementary Table 2: top 100 differentially methylated CpG sites associated with metabolic syndrome in the overall sample. Top 100 CpG results with annotated genes from linear regression of methylation sites based on metabolic syndrome adjusted for smoking status, antipsychotic type, estimated cell types, and batch effects (components estimated using the sva package) in the overall sample. Supplementary Table 3: top 50 differentially methylated CpG islands associated with metabolic syndrome from the sex-specific analysis. Top 50 annotated results from sex-specific linear regression of CpG islands based on metabolic syndrome adjusted for smoking status, antipsychotic type, estimated cell types, and batch effects (components estimated using the sva package). Supplementary Table 4: top 10 enriched pathways for each discovery analysis. The 1000 CpG sites (or CpG islands for sex-specific analysis) with the smallest p values from the discovery analyses were entered into the Core Analysis module of Ingenuity Pathway Analysis (IPA) software. The top 10 canonical pathways are listed in the table for each analysis along with FDR-correct p values, ratios, and genes  Click here for additional data file
Genes (89): TAF4, ZNF445, BOP1, LRP1, EIPR1, ABCG1, PPFIBP1, KCNT1, SLC45A3, TNFRSF10B, SHC2, IL20RA, DHRS12, SLC7A11, DNER, LTO1, CCNP, SLC22A6, MAN2B1, CDCA7, MRM3, ROBO2, ABRAXAS2, ATP11A, IHH, TAFA2, IGFBP6, IGSF9B, TFEB, CCL17, ZNF846, CTBP2, TMEM62, ARL15, MFHAS1, PSMB8, RAD1, NOVA2, CDKN1A, MBP, BAG6, DICER1, IGHMBP2, PPP1R12B, PRPF40A, PRKCZ, PRR4, CIP2A, APBA2, MSRA, MCPH1, SMOC2, RAD17, JARID2, NEMF, SCNN1A, LRRC14B, DIP2C, UBASH3B, FOXR1, ABHD15, MICALL2, CSNK1E, KATNAL1, SENP3, HSD11B2, E2F2, CLDN10, CDH22, SLITRK5, LMO1, RASA2, DNAH5, CAV1, TMEM204, DNAH9, ADCY9, ICA1, CDH5, NDRG2, CACNA1A, PDK1, NOP9, TAFA5, PPP1R3A, TRH, MLPH, SNRPB, CYFIP1

Column: 8076397.f1.docx-2-Female_2
Genes (46): GSDMD, CACNA1C, LTB4R2, PTPN20, TSPOAP1, WNK4, ZNF230, CRCT1, RNF212, MAP3K13, MAPK8IP3, R3HDM4, KCNQ2, SMTNL2, TENM4, FLRT1, HEBP1, RASSF2, CTSD, EVX2, ZNF785, DUSP8, ZNF385A, TPTE2, KSR1, CDH20, TTC22, ZNF354A, NANOS2, TARP, CHD7, TMIGD3, GABRB3, PSRC1, RAB3IL1, ADORA2B, FAM110D, MEGF6, AHNAK, C20orf96, HOXA4, NUP50, YAE1, TMEM150C, NTSR2, LHX8

Column: 8076397.f1.docx-2-Male_2
Genes (41): A1BG, LMTK3, ZBTB7B, PARG, AQP2, RAB11FIP3, CDKL4, APBA1, LGI4, TOP1MT, AIG1, IGFBPL1, ABCG1, PLXNA1, PTPN20, DSCAM, CCDC8, GATD3, TENM3, MEIS1, CFAP46, MMP9, TCAF1, MEGF11, ARHGEF10L, CCDC125, TBC1D16, PRDM15, SUSD6, AKT1, IQUB, KCNJ14, TECTA, GRM2, ZNF57, OLFM1, CIZ1, ZNF469, CAVIN1, RFX2, PDE4C
